Paper: PMC12655612 (part 3 of 4)
Source: Rummagene, which extracts columns of genes from supplementary tables. Genes are given as human symbols even where the study used another organism, and not in the table's order.

Column: NIHMS2113393-supplement-Data_S2.xlsx-Supplementary_Data_2-Unnamed_7
Genes (68): ACADVL ATP5F1E BACE2 CITED2 CLDN7 CXXC5 DALRD3 DENND2B DNAJC12 EIF2AK2 ENO1 EPSTI1 EXOC7 FILIP1L HGSNAT HLA-A HSPA8 IARS1 ID1 IFI6 IFIT3 IRF9 ISG15 LCN2 MACO1 MT-ATP6 MT-CO1 MT-CO2 MT-CYB MUC1 NR4A1 P4HB PARP9 PDCD6 PEBP1 PFDN5 PPP1R11 PPY RBM6 RNF130 RPL18 RPL21 RPL27A RPL36 RPL37A RPL38 RPL9 RPLP2 RPN2 RPS11 RPS15 RPS16 RPS21 RPS27 RPS28 RPS4Y1 SAMD1 SST STAT1 SYNE2 TADA3 TLE5 TM7SF2 TMEM106C TRABD TTC39A UBA52 YBX1

Column: NIHMS2113393-supplement-Data_S2.xlsx-Supplementary_Data_2-Unnamed_21
Genes (626): ABCD3 ABHD14A ABHD14B ABHD2 ACBD5 ADH5 AGPAT1 AIG1 AKTIP ALKBH7 AMACR AMFR ANP32B ANP32E AOPEP APOL6 AQP3 ARF5 ARGLU1 ARHGEF9 ARL6IP1 ARPC1B ARPC2 ARPC3 ARRDC4 ATAD1 ATF6B ATOX1 ATP2A3 ATP5F1E ATP5MC1 ATP5MC2 ATP5MF ATP6V0C ATP6V0E2 ATXN2L B2M B4GAT1 BACE1 BBLN BCAT2 BCKDHA BEX1 BEX3 BKGD BLCAP BMERB1 BRI3 BRWD1 BTD BTG2 BZW1 C12orf75 C21orf58 C2CD4A C2CD4B CACFD1 CAMK2N1 CANX CAPZB CASR CAT CBFA2T2 CCDC28A CCS CD164 CD46 CD81 CD99 CDC42EP3 CDC50B CDK10 CDKN1C CEBPD CELF3 CELF4 CERS2 CERS4 CHGA CHST9 CIRBP CKB CKLF CLIC1 CLIP1 CLIP4 CMTM8 CNNM3 COBL COMT COMTD1 COPE COQ8A CORO7 COX14 COX17 COX7A1 COX7A2 COX7A2L COX7B COX8A CPD CPEB4 CPNE3 CREBRF CREBZF CTNNB1 CTSB CTSD CTSF CTSS CTSZ CUTA CYB5R1 DACH1 DAG1 DBP DCK DCUN1D4 DDX17 DHRS2 DNAJA1 DNAJC12 DPM3 DPP7 DPYSL2 DSP DTX3L DUSP1 DUT DYNLT1 EEF1A1 EEF1A2 EEF1G EEF2 EEIG1 EGR1 EIF2AK2 EIF2S3 EIF3E EIF3L EIF4A1 EIF4A2 EIF4B EIF4EBP2 ELF3 ENO2 EPB41L1 EPB41L4B EPB41L5 EPHX1 EPHX2 EPSTI1 ERBB3 ERP29 ESYT1 ETFB ETFDH ETV1 EXOSC6 FAM174B FAU FBXO21 FCGRT FLNB FLOT1 FNDC3B FOS FOSB FRRS1L FXYD2 FXYD3 GADD45G GAMT GAPDH GATA6 GATM GBA1 GCH1 GCHFR GCNT1 GDF15 GET1 GGA2 GIGYF1 GJD2 GLRX GLRX5 GMCL1 GNAO1 GNG10 GNG5 GNL3 GPRASP1 GPX4 GRK3 GSTO1 GSTO2 GTF2I GUSB H2AZ1 HACD3 HACL2 HADH HAGH HECTD4 HEPACAM2 HERPUD1 HEXA HIGD1A HINT1 HINT2 HIPK2 HLA-B HLA-E HLA-F HNRNPA1 HNRNPC HNRNPDL HNRNPH1 HOMER2 HOPX HPN HSBP1 HSD17B8 HSF4 HSP90AA1 ID1 IDH1 IDS IER3 IFI35 IFI6 IFITM2 IFITM3 IFT57 IGF1R IL32 IL6ST INS INSM1 INSR IQSEC1 IRF1 IRF2BP2 IRF9 ISCU ISG15 ITFG1 ITGA1 ITPR1 JAK1 JUNB JUND KANSL1 KCNH2 KCNJ3 KCNK1 KCNK16 KCNMB2 KIF12 KIF13A KLHDC2 KLHL24 KLHL42 KRTCAP2 LAMB1 LAMP1 LAMP2 LAPTM4B LARP1 LASP1 LBH LDHA LDLR LDLRAP1 LENG8 LETMD1 LIN7B LRP10 LRP11 LRPPRC LRRC75A LY6E MACROD1 MAF MAFB MAP1LC3A MCEE MDH2 MDM4 MEGF9 MESP1 MICOS10 MIDN MIF MLXIPL MOB1B MRLN MSI2 MT-CO2 MT-CYB MT-ND2 MT-ND3 MT-ND4 MT2A MTFR1L MTURN MUC13 MXRA7 MYADM MYL12B N4BP2L2 NAMPT NAPRT NBEAL2 NBL1 NCOA7 NDRG1 NDUFB1 NDUFV2 NEDD4L NFIA NFKB1 NFKBIA NHERF1 NHLRC2 NHLRC3 NHP2 NIBAN2 NISCH NKX2-2 NME1 NME2 NME3 NNMT NNT NOL4 NONO NOP53 NPEPPS NPM1 NR4A1 NR4A2 NRCAM NRXN1 NSA2 NSG1 NUCKS1 OARD1 OCRL OLFM2 OPTN P4HTM PABPC1 PABPN1 PAK3 PAPSS2 PARP14 PARP9 PARVB PBX1 PCBD1 PCBP2 PCYOX1 PDCD4 PDCD5 PDE4DIP PDE8B PDLIM2 PDXP PDZK1 PEBP1 PELI3 PFDN2 PFDN5 PFKFB2 PFN1 PFN2 PGPEP1 PGR PGRMC1 PHLDB2 PI4KB PIAS1 PIAS2 PIK3R2 PJA2 PKM PLAAT4 PLAC8 PLCE1 PLIN3 PLOD2 PLSCR1 PMM1 PNMA1 PNPLA2 POGZ POMP PPA1 PPDPF PPIB PPIF PPL PPM1A PPP1CB PPP1R3E PPP1R9A PPP6R2 PRKAG2 PRPF19 PRXL2A PSAP PSMA6 PSMA7 PSMB10 PSMB8 PSMB9 PSME1 PSME2 PTEN PTP4A3 PTPRF PTPRN PTPRN2 PUM2 R3HDM2 RAB26 RAB3GAP2 RABL6 RAP1GAP RASD1 RBBP4 RBX1 REG1A RETREG2 RGS9 RIMBP2 RIN2 RNF103 RNF170 RNF187 RNF213 RPL10A RPL13A RPL14 RPL15 RPL17 RPL18 RPL21 RPL22 RPL23 RPL23A RPL24 RPL27A RPL28 RPL3 RPL30 RPL31 RPL34 RPL36 RPL38 RPL4 RPL7 RPL7A RPL9 RPLP0 RPLP2 RPP25 RPRD2 RPS10 RPS11 RPS13 RPS14 RPS16 RPS2 RPS20 RPS23 RPS25 RPS27 RPS27A RPS3 RPS3A RPS4Y1 RPSA RRAS RTN3 RTN4 S100A10 S100A11 SAMD5 SAR1B SARAF SAT2 SCD SCD5 SCGN SDC2 SEC61G SELENOK SELENOP SERF2 SERINC1 SERPINB1 SGK3 SGPL1 SGPP2 SH3BGRL3 SH3GL2 SH3GLB1 SH3YL1 SHISAL2B SIPA1L3 SLC16A9 SLC22A17 SLC25A36 SLC25A5 SLC30A8 SLC37A4 SLC39A7 SLC7A2 SLC7A8 SMIM24 SMOC1 SMPDL3A SNRPB SNRPB2 SNRPD1 SNRPG SOD2 SORBS2 SORBS3 SP100 SPP1 SPPL2A SPTLC1 SREBF1 SRGAP2C SRP14 SST ST13 ST3GAL5 STAP2 STAT1 STAT3 STX3 SUMF2 SURF1 SYNE2 SYP SYT16 TAGLN3 TAPBP TBC1D4 TCEA1 TENT5A TENT5C TERF2IP TIMP1 TIMP2 TLCD4 TLE5 TM9SF2 TMED4 TMED8 TMEM14C TMEM176A TMEM176B TMEM181 TMEM258 TMEM37 TMEM45B TMEM59 TMOD1 TMSB10 TMT1A TMX4 TNFRSF12A TNFRSF1A TNFSF10 TOB1 TOMM20 TOMM7 TOR1AIP2 TPT1 TRAK1 TRAPPC6A TSC22D3 TSHZ1 TSPAN1 TSPYL1 TSPYL4 TTC3 TUBA1A TUBA1B TUSC3 TYMP UBA52 UBC UBE2L6 UBL3 UBXN1 UCP2 UQCRB UQCRQ USF2 VAMP2 VDAC3 VEGFA VGF VIM VMA22 VMP1 WFS1 XBP1 XPOT YWHAB YWHAE YWHAH ZC3H6 ZKSCAN1 ZMIZ1 ZNF483 ZNF83 ZYG11B

Column: NIHMS2113393-supplement-Data_S2.xlsx-Supplementary_Data_2-Unnamed_28
Genes (229): ACTB ADAR AGTRAP ALCAM ANKH APLP1 APOL6 ARLN ATP6V0E2 B2M BEX1 BST2 C12orf75 C6orf62 CASP4 CASTOR2 CCNI CD47 CERK CFB CHMP5 CIRBP CMPK2 CNP CNTN1 CTSS DDX60 DDX60L DHRS3 DNAJA1 DTX3L DYNLT1 EEF1A1 EEF1A2 EEF1B2 EEF1G EEF2 EIF2AK2 EIF3L EIF4B ELF1 EPSTI1 ERP29 FFAR1 GAD2 GBP3 GNAS GNG5 GPBP1 GSDMD H3-3B H4C3 HELZ2 HERC5 HES4 HLA-A HLA-B HLA-C HLA-E HLA-F HNRNPA1 HSPD1 IAPP IER2 IER3 IFI30 IFI35 IFI44 IFI6 IFIH1 IFIT1 IFIT3 IFIT5 IFITM2 IFITM3 INS INSM1 IRF1 IRF7 IRF9 ISG15 ISG20 ITM2C JUNB KCNH2 KCNK16 KIF5C KLF6 LAP3 LGALS3BP LONRF2 LY6E METRN MRLN MT-CO2 MT-CO3 MT-ND1 MT-ND2 MT-ND3 MT1E MT2A MTURN MX1 MXRA7 N4BP1 NAMPT NAPA NCOA7 NDUFB1 NEUROD1 NLRP1 NMI NSG1 NT5C3A NUB1 NUPR1 OAS1 OAS3 OGFR PARP10 PARP12 PARP14 PARP9 PARVB PEBP1 PHF11 PLAAT4 PLSCR1 PML PNPT1 PODXL2 PPM1K PSMA2 PSMB10 PSMB8 PSMB9 PSME1 PSME2 PTMA PTPRN RAB26 RAB3B RAB8A RABGAP1L RACK1 RBCK1 RBX1 RIGI RNF114 RNF213 RPL10A RPL13 RPL13A RPL15 RPL17 RPL21 RPL23 RPL23A RPL24 RPL26 RPL3 RPL4 RPL41 RPL5 RPL6 RPL7 RPL7A RPL9 RPS10 RPS12 RPS2 RPS24 RPS27 RPS27A RPS28 RPS29 RPS3 RPS3A RPS4X RPS6 RPS7 RPS8 RSAD2 S100A11 S100A6 SAMD9 SAT1 SCARB2 SCG2 SCG3 SCGN SERPING1 SEZ6L2 SHFL SHISA5 SHISAL2B SLFN5 SMIM32 SP100 SPATS2L ST13 STAT1 STAT2 TAP1 TAPBP TENT5A TMEM50A TMSB10 TMSB4X TNFSF10 TPT1 TRIM25 TRIM38 TRIM56 TRIM69 TSPAN7 TTC3 TTR TYMP UBALD2 UBE2L6 UNC93B1 UQCRB USP18 VAMP5 WARS1 ZC3HAV1 ZFP36L1 ZNFX1

Column: NIHMS2113393-supplement-Data_S2.xlsx-Supplementary_Data_2-Unnamed_35
Genes (424): ACAP3 ACTB ADAR ADD3 ADNP AGTRAP APOL6 AQP3 ARF5 ARGLU1 ARL6IP1 ARPC1B ARRDC4 ATF3 ATP2A3 ATP5MC1 ATP6V0A1 ATXN2L BBLN BEX1 BEX3 BKGD BLOC1S1 BMERB1 BRI3 BRK1 BRWD1 BST2 BTG2 C2CD4A C2CD4B C6orf62 CAMK2N1 CANX CAPZB CASR CAV2 CD164 CD47 CD99 CEBPD CEP15 CERS2 CFB CFC1 CHGA CHMP5 CITED2 CITED4 CMIP CMPK2 CNIH2 CNNM3 CNP CNTN1 COMT COX17 COX7A1 COX7A2 COX7C COX8A CPE CPNE3 CREBRF CTNNB1 CTSD CTSF CTSH CTSZ CUTA CYP4V2 DAG1 DAZAP2 DDX17 DDX60 DDX60L DHRS2 DHRS3 DNAJB1 DNAJC12 DPM3 DSP DTX3L DUSP1 EEF1A1 EGFL7 EGR1 EIF2AK2 EIF4A2 EPB41L4B EPHX1 EPSTI1 ERBB3 ETFB ETV1 FAU FCGRT FDPS FEV FKBP9 FMR1 FOS FOSB FXYD2 FXYD3 GADD45G GAMT GAPDH GATM GBP3 GCH1 GDF15 GGA2 GMCL1 GNAS GNG10 GNG4 GNL3 GPBP1 GPC6 GRAMD1A GRINA HDHD3 HECTD4 HELZ2 HERC5 HERPUD1 HES4 HINT1 HINT2 HLA-A HLA-C HLA-F HMGB1 HNRNPC HNRNPH1 HOPX HSP90AA1 ID1 ID4 IDS IER2 IER3 IFI35 IFI44 IFI6 IFIH1 IFIT1 IFIT3 IFIT5 IFITM3 IFT57 IMPA2 INS IRF2BP2 IRF7 IRF9 ISG15 ISG20 ISL1 ITGA1 ITM2B JUN JUND KANSL1 KCNK16 KIF12 KLF6 KLHL24 KRT10 KRT19 LAMP2 LAP3 LAPTM4A LAPTM4B LBH LCN2 LDLR LENG8 LGALS3BP LIMCH1 LMCD1 LNPEP LRRC75A LY6E MACROD1 MAFB MAP1B MAP1LC3A MAT2A MDH2 MDM4 MICOS10 MIF MOB1B MT-ATP8 MT-CYB MT-ND4L MT1E MT2A MTFR1L MUC1 MUC13 MX1 MXI1 N4BP1 N4BP2L2 NAPA NBL1 NDRG1 NDUFV2 NFIA NFKBIA NHERF1 NHLRC2 NHLRC3 NIBAN2 NLRP1 NME1 NME2 NMI NPDC1 NPEPPS NPM1 NR4A1 NR4A2 NT5C3A NUB1 NUCB2 NUCKS1 OARD1 OAS1 OAS3 OGFR PABPN1 PAK3 PAM PAPSS2 PARP10 PARP12 PARP14 PARP9 PAX6 PBX1 PCBP2 PCDH17 PCGF5 PDCD4 PDCD5 PDLIM2 PDXP PDZK1 PEG10 PHACTR4 PHF11 PHPT1 PI4KB PIAS1 PIK3R2 PKM PLCE1 PLOD2 PLSCR1 PML PNPT1 PPA1 PPDPF PPIA PPIF PPM1K PPP1CB PPP1R3E PPP6R2 PRSS23 PSAP PSMB8 PSMB9 PTEN PTP4A3 QPCT RAB3B RBBP4 RBCK1 RBM5 REG1A RGS4 RGS9 RIGI RIN2 RNF213 RORA RPH3AL RPL13 RPL13A RPL18 RPL21 RPL27 RPL27A RPL3 RPL30 RPL36 RPL37 RPL38 RPL41 RPL5 RPL6 RPL7A RPL9 RPLP1 RPLP2 RPS11 RPS12 RPS16 RPS18 RPS21 RPS27 RPS29 RPS4X RPS8 RPSA RREB1 RSAD2 RTN4 S100A10 SAMD11 SAMD5 SAMD9 SCG2 SCG3 SCGB2A1 SCGN SDF2L1 SEC11C SERINC1 SERPINA3 SERPINB1 SERPING1 SHFL SHISA5 SIPA1L3 SKP1 SLC16A9 SLC25A5 SLFN5 SMIM24 SMOC1 SNRPG SNRPN SOD2 SORBS2 SP100 SPATS2L SPINK1 SPINT2 SPP1 SPPL2A SQLE SREBF1 SST STARD7 STAT1 STAT2 STMN2 STX1A STX3 SUCLG2 SUMF2 SYNGR1 TAP1 TBC1D4 TBL1XR1 TCEAL2 TCEAL3 TIMP1 TIMP2 TLCD4 TMBIM6 TMED3 TMEM106B TMEM176A TMEM176B TMEM45B TMEM59 TMOD1 TNFSF10 TOB1 TOMM7 TRAPPC6A TRIM25 TRIM33 TRIM38 TRIM56 TRIM69 TRNP1 TSPYL1 TUBA1A TUBA1B TUSC3 UBA52 UBC UBE2L6 UCHL1 UCN3 UNC93B1 UQCR11 USP18 USP9Y VEGFA VGF VMA22 VMP1 WDFY1 WFS1 WNT4 XBP1 YWHAH ZC3H6 ZC3HAV1 ZKSCAN1 ZMIZ1 ZMYM2 ZNF83 ZNFX1 ZYG11B

Column: NIHMS2113393-supplement-Data_S4.xlsx-Supplementary_Data_4-Tables_of_DEGs_in_Fig_1i_Venn_Diagram
Genes (34): ATP5F1E CITED2 CLDN7 CXXC5 DNAJC12 EIF2AK2 HLA-A IFI6 IRF9 MT-ATP6 MT-CO1 MT-CYB P4HB PEBP1 PPY RNF130 RPL18 RPL21 RPL27A RPL36 RPL37A RPL38 RPL9 RPLP2 RPN2 RPS15 RPS16 RPS27 RPS28 RPS4Y1 SST SYNE2 TLE5 UBA52

Column: NIHMS2113393-supplement-Data_S4.xlsx-Supplementary_Data_4-Unnamed_3
Genes (34): ACADVL BACE2 DALRD3 DENND2B ENO1 EPSTI1 EXOC7 FILIP1L HGSNAT HSPA8 IARS1 ID1 IFIT3 ISG15 LCN2 MACO1 MT-CO2 MUC1 NR4A1 PARP9 PDCD6 PFDN5 PPP1R11 RBM6 RPS11 RPS21 SAMD1 STAT1 TADA3 TM7SF2 TMEM106C TRABD TTC39A YBX1

Column: NIHMS2113393-supplement-Data_S4.xlsx-Supplementary_Data_4-Unnamed_6
Genes (1207): AAK1 AAMDC ABCA1 ABCA5 ABCC8 ABHD10 ABHD12 ABHD13 ABHD16A ABI2 ABR ACLY ACSL1 ACTB ACTG1 ACTR10 ADAR ADCYAP1 ADGRG1 ADIPOR1 AGO2 AGO3 AHCYL1 AHI1 AIG1 AK2 AKAP8L AKAP9 AKIRIN1 AKR1B1 AKR1C1 AKR1C3 AKT1 AKTIP ALCAM ALDH9A1 ALG2 ALKBH5 ALPK3 ALYREF AMPD2 ANGPTL4 ANKH ANKRD10 ANKRD12 ANKRD13D ANXA11 ANXA7 AOPEP AP2S1 AP3D1 APLP1 APOBEC2 APP APPL1 APRT AQP3 ARF1 ARFGAP2 ARFGEF3 ARG2 ARHGEF10L ARHGEF9 ARID1B ARID5B ARL16 ARMCX1 ARMCX3 ARPC1A ARPC1B ARPC3 ARPP19 ARRDC3 ARX ASAP1 ASPHD1 ATF3 ATF6B ATOX1 ATP13A1 ATP1B1 ATP2A3 ATP2B1 ATP5IF1 ATP5MC3 ATP5PF ATP6AP1 ATP6AP2 ATP6V0C ATP6V0E1 ATP6V0E2 ATP6V1A ATP6V1D ATP6V1G1 ATP6V1H ATPAF1 ATRX ATXN10 ATXN2 AUP1 B2M B3GAT3 B4GALT3 B4GALT4 BAG1 BAIAP3 BBX BCAM BCAT2 BCL7B BEND7 BEX1 BEX2 BEX3 BEX4 BHLHE41 BID BIRC3 BKGD BLVRB BNIP3 BPTF BRAF BRD2 BRD4 BRD7 BRI3BP BRK1 BSG BST2 BTBD3 BTG2 BTG3 C12orf75 C15orf61 C1GALT1 C1QL1 C1QTNF4 C2CD4A C2CD4B C5orf15 C8orf82 CACNA1A CACNA1D CACYBP CADM1 CADPS CALM2 CALY CAMK2B CAMK2N1 CAPNS1 CAPZA2 CBFA2T2 CBX3 CBX6 CCND3 CCNI CCNL1 CCNL2 CCNY CD200 CD24 CD320 CD47 CD63 CD81 CD99 CDC42 CDC42BPA CDC42EP3 CDC42SE2 CDIP1 CDK10 CDK13 CDK2AP1 CDK2AP2 CDK5R2 CDS2 CELF3 CELF4 CEP126 CEP15 CERK CERS6 CFC1 CHCHD1 CHCHD2 CHD7 CHD9 CHGA CHKB CHLSN CHMP2A CHMP3 CHPF CHPT1 CHST9 CIB1 CIRBP CLDN3 CLIC1 CLOCK CLU CMC1 CMIP CMPK1 CMTM8 CNBP CNIH2 CNOT7 CNOT9 CNP CNTN1 COA3 COA6 COL18A1 COL4A1 COL4A2 COL6A1 COMMD6 COX16 COX5B COX6B1 COX6C COX7A1 COX7C COXFA4 CPD CPE CPEB4 CREB1 CRELD1 CRLS1 CRYL1 CRYZL1 CSNK1E CSNK1G2 CSNK2B CST3 CSTB CTBP1 CTDNEP1 CTDSPL CTSC CTSF CTSZ CYB561 CYBA CYCS CYP51A1 DAAM1 DAD1 DAP DAPK1 DAZAP1 DCK DCXR DDR1 DDT DDX17 DDX39B DDX3X DDX3Y DEPP1 DGKZ DHRS7 DHX36 DIDO1 DMTN DNAJB2 DNAJB9 DNAJC2 DNAJC3 DNAJC7 DNPEP DNPH1 DPM3 DPP6 DPP7 DST DSTN DSTYK DUS1L DUSP1 DUSP26 DUSP3 DUSP8 DYNC2I2 DYNLL1 DYNLRB1 DZIP3 EDEM3 EDF1 EEF1A1 EEF1B2 EEF1D EEF1G EEF2 EFR3A EGR1 EIF1AX EIF1AY EIF2AK1 EIF2S2 EIF3H EIF3K EIF4A2 EIF4E EIF4EBP1 EIF5A ELAVL4 ELF3 ELK4 ELP5 EMC10 EMC6 EMD ENO2 ENOPH1 ENPP2 ENPP4 ENSA EPB41L3 EPC1 EPCAM EPM2AIP1 EPS8L2 ERG28 ERGIC3 ERLEC1 ERO1B ERP29 ERRFI1 ETFB ETV6 EVA1B EVL EWSR1 FAM174A FAM3C FAP FASN FAU FBXO17 FBXO3 FBXO7 FBXW4 FBXW5 FBXW7 FFAR1 FGD4 FGFR1 FIP1L1 FKBP4 FKBP8 FLNA FNBP4 FNTA FOS FOXA2 FOXO3 FOXP1 FOXP4 FRRS1L FTH1 FTL FUS FXYD2 FXYD5 G6PC2 GABARAP GABARAPL2 GABRB3 GAD2 GADD45GIP1 GALNT11 GAMT GATAD1 GCG GCH1 GDA GDI1 GLIS3 GLT8D1 GLTP GLUL GMCL1 GNA11 GNAI2 GNAO1 GNAS GNB1 GNB5 GNG10 GNG11 GNG4 GOLGA4 GOLPH3 GORASP2 GPAA1 GPBP1 GPRC5C GPS2 GPX4 GRIA3 GRK3 GSN GSTO1 GTF2I GYG1 GYPC H1-10 H1-2 H2AJ H2AZ1 H3-3B HABP4 HADH HDAC5 HEPACAM2 HEXB HIBADH HIPK2 HLA-B HLA-C HLA-DPB1 HLA-F HMGB1 HMGCS1 HMGN1 HMGN2 HNRNPA1 HNRNPA2B1 HNRNPDL HNRNPH1 HOMER2 HOMER3 HOOK1 HOOK2 HOPX HPRT1 HSD17B12 HSD17B8 HSF4 HSP90AA1 HSP90B1 HSPA1B HSPA4L HSPA5 HSPD1 IAPP ICA1 ID3 ID4 IDI1 IDS IFITM2 IFITM3 IFNGR2 IFT57 IGFBP2 IGFBP4 IGFBP5 IMMP1L INA ING2 INPP1 INPP5F INS INSIG1 INSM1 INTS10 IP6K2 IRF2BP2 IRF2BPL IRS2 ISL1 ISYNA1 ITFG1 ITGA1 ITGB1 ITGB8 ITM2C ITSN2 JADE1 JMJD1C JUN JUND KAT6B KCNK1 KCNMA1 KDELR2 KDM6B KHDRBS1 KIF12 KIF1A KIF21A KIF5C KLF6 KLHDC10 KLHL36 KLHL42 KMT2A KMT2E KPNA6 KXD1 LAMB1 LAMP1 LAMTOR1 LAMTOR2 LAMTOR3 LAMTOR4 LAPTM4B LCORL LDHB LDLR LDLRAP1 LENG8 LEPROTL1 LGALS1 LGALS3 LIMCH1 LLGL2 LMBRD1 LMO7 LNPEP LONRF2 LPIN1 LPIN2 LRCH3 LRP11 LRP5 LRRC42 LRRC75A LTAP1 LTBR LUC7L LUC7L3 LY6E LYSMD2 MACROH2A1 MAFA MAGED1 MAGI1 MAN1A2 MAP1B MAP1LC3A MAP2 MAP3K13 MAP4K5 MAP7D1 MAP9 MAPK10 MAPK13 MAPK1IP1L MAPK8IP2 MAPK9 MAPRE1 MAPRE3 MARK2 MAST4 MBOAT2 MCUB MDK MDM4 MEAF6 MEGF9 MEIS1 MEIS2 MEST METRN MGAT4A MGMT MIB2 MIDN MINDY2 MLF2 MLLT6 MLXIPL MMAB MMP24OS MNX1 MOAP1 MOCS2 MORF4L1 MPC1 MPC2 MPG MRLN MRPL23 MRPL40 MRPS15 MRPS16 MRPS18C MRPS35 MSI2 MSMO1 MSN MT-ATP8 MT-CO3 MT-ND1 MT-ND6 MTA1 MTCH1 MTF2 MTLN MUC13 MXRA7 MYCBP2 MYEF2 MYH10 MYL6 MZT2A N4BP2L2 NACA NAPA NBEA NBEAL2 NBL1 NCOR2 NDFIP1 NDUFA1 NDUFA13 NDUFA3 NDUFB10 NDUFB2 NDUFB4 NDUFB9 NDUFS2 NDUFS4 NDUFS5 NDUFS6 NELFB NELFCD NENF NEU1 NEURL1 NEUROD1 NFASC NFATC2IP NFIC NFKBIA NFKBIZ NGRN NKTR NKX2-2 NKX6-1 NME2 NME7 NMRK1 NNMT NOC2L NOL4 NOP10 NOP53 NOVA1 NPDC1 NPM1 NPNT NPTN NPTX2 NQO1 NRSN2 NRXN1 NSA2 NSD3 NT5C3A NUCB2 NUDT3 NUDT4 NUPR1 NUPR2 NUTF2 OBSL1 OCIAD1 ODC1 OGA OLA1 OPTN OST4 OTUB1 OTULINL P4HTM PABPN1 PAK3 PAM PAPOLA PAPSS2 PARK7 PARM1 PARP1 PARVB PATJ PAX6 PCBD1 PCDH17 PCLO PCM1 PCNX4 PCP4 PCSK1 PCSK1N PCSK2 PDE4DIP PDIA3 PDIA6 PDK3 PDK4 PDLIM2 PDPK1 PDX1 PEG10 PEPD PERP PEX6 PFDN2 PFKL PFN2 PGAM1 PGAP4 PGK1 PGLS PGRMC2 PHC2 PHF1 PHF14 PHIP PHKB PHLDA2 PIAS1 PIN1 PIN4 PIP4P1 PITPNC1 PKIB PKM PLAGL1 PLCXD3 PLD3 PLIN2 PLP2 PLPP5 PLXNB1 PLXNB2 PM20D2 PMEPA1 PNISR PNMA2 PNN PNRC1 PODXL2 POGZ POLR2J3 POM121 POM121C POMC POMGNT1 POMP PPA1 PPA2 PPDPF PPFIA1 PPIB PPIC PPM1K PPP1R14B PPP1R16A PPP1R1A PPP1R9A PPP2CA PPP2R5A PPT1 PRDX1 PRDX3 PRKACB PRKAR1A PRKRA PRMT2 PRNP PRPF38B PRRC2A PRSS2 PRSS23 PRXL2C PSD PSMA2 PSMA5 PSMA7 PSMB4 PSMB5 PSMB7 PSMD8 PTGR1 PTOV1 PTP4A2 PTPN3 PTPRJ PTPRN PTPRN2 PTS PURA PXK PYURF QDPR QPCT QTRT1 R3HDM4 RAB11A RAB11B RAB11FIP1 RAB13 RAB26 RAB3B RAB3IP RAB5A RAB7A RABAC1 RABGAP1L RABGGTB RABL6 RACK1 RAD21 RAD23A RALGAPA1 RALGDS RAP1GAP2 RARRES2 RASD1 RASSF6 RASSF7 RBBP7 RBM10 RBM23 RBM25 RBM26 RBM39 RBP4 RCAN3 REG1A REG1B REPIN1 RER1 RETREG1 RETREG2 REV3L REXO2 RFK RFX6 RGP1 RGS17 RGS9 RHOB RHOBTB3 RHOC RHOT2 RIC3 RIMS2 RING1 RIPPLY2 RNASEH2C RNF149 RNF181 RNF6 RPA3 RPH3AL RPL10 RPL11 RPL12 RPL13 RPL13A RPL14 RPL15 RPL17 RPL18A RPL19 RPL22 RPL23A RPL24 RPL26 RPL26L1 RPL27 RPL29 RPL30 RPL32 RPL34 RPL35 RPL35A RPL36A RPL36AL RPL37 RPL4 RPL41 RPL7 RPL7A RPL7L1 RPLP1 RPS10 RPS12 RPS13 RPS14 RPS15A RPS17 RPS18 RPS19 RPS2 RPS23 RPS24 RPS26 RPS27A RPS27L RPS29 RPS3 RPS4X RPS6 RPS7 RPS8 RPS9 RPSA RRAGD RSRP1 RTN1 RTN4 RUFY3 RUNDC3A S100A10 S100A11 S100A13 S100A6 SAFB2 SAMD11 SAMD12 SAMD4B SAMD5 SARAF SATB1 SC5D SCARB2 SCD SCD5 SCG3 SCG5 SCGB2A1 SCOC SDCCAG8 SDHC SDR39U1 SEC11C SEC23B SEC24D SEC61B SECISBP2 SEM1 SENP6 SERF2 SERGEF SERPINH1 SESTD1 SET SETD5 SEZ6L2 SF1 SF3B5 SF3B6 SFPQ SGCE SGMS2 SGPP2 SGSM3 SHISAL2B SLBP SLC17A5 SLC25A1 SLC25A29 SLC25A33 SLC25A39 SLC25A4 SLC25A6 SLC29A1 SLC29A4 SLC2A4RG SLC35E1 SLC36A4 SLC39A6 SLC43A2 SLC4A4 SLC4A7 SLC71A1 SLC7A1 SLC9D1 SLFN5 SMAD2 SMAD7 SMCO4 SMDT1 SMIM24 SMIM29 SMOC1 SMPD1 SMS SNAP25 SNRNP70 SNRPB SNRPE SNRPN SNX3 SORBS2 SORL1 SOX4 SPAG16 SPCS1 SPCS2 SPINT1 SPINT2 SPIRE1 SPPL2A SPRYD3 SQLE SREBF2 SREK1 SRP9 SRRM2 SRSF11 SRSF6 SRSF8 SSBP1 SSBP4 SSR4 SSU72 ST8SIA3 STAP2 STARD10 STARD3NL STAT3 STBD1 STMN2 STUB1 STX16 STX1A STXBP1 STXBP6 STYXL1 SUN1 SUPT20H SURF1 SURF4 SUZ12 SYNE4 SYP SYT13 SYT16 SYT4 SYT7 TAF7 TAGLN3 TALDO1 TBCA TBL1X TCEAL2 TCEAL3 TCF25 TDP2 TECR TENT5A TERF2IP TGFBR3L TGOLN2 TIA1 TIMM17B TIPARP TLE2 TM7SF3 TMBIM6 TMED10 TMED2 TMED3 TMED4 TMED6 TMED9 TMEM160 TMEM170A TMEM176A TMEM230 TMEM245 TMEM259 TMEM59 TMEM61 TMEM8B TMEM9B TMOD1 TMSB10 TMSB4X TMX4 TNFRSF21 TNPO2 TNRC6B TOB1 TOM1L1 TOX3 TPD52 TPI1 TPPP3 TPRKB TPT1 TRA2B TRAP1 TRAPPC5 TRIB1 TRIM33 TRIM56 TRIM8 TRMU TRNP1 TSC22D1 TSPAN13 TSPAN2 TSPAN3 TSPAN7 TSPO TSPYL1 TSPYL2 TSR2 TTC14 TTC17 TTC3 TTLL7 TTR TUBA1A TUBA1B TUBB2A TUSC1 TUSC3 TXN TXNDC11 TXNDC17 UAP1 UBB UBC UBE2D3 UBE2E3 UBE2F UBE2M UBE2N UBE2V2 UBL3 UBQLN2 UBXN1 UBXN4 UCHL1 UCN3 UNC119 UNC13A UPK3BL1 UQCR10 UQCRB USP1 USP11 USP9Y UTP18 VAMP2 VAPA VDAC1 VEGFA VEGFB VGF VIM VLDLR VOPP1 VPS13A VPS28 VPS37A VWA5A VWA5B2 WBP1 WDR6 WNT4 WRNIP1 WSB1 WWC1 XBP1 YBEY YBX3 YIPF2 YIPF6 YPEL2 YWHAE YWHAH YWHAQ ZBTB20 ZBTB7A ZDHHC14 ZHX1 ZKSCAN1 ZMAT3 ZMYND8 ZNF264 ZNF292 ZNF358 ZNF37A ZNF395 ZNF397 ZNF462 ZNF579 ZNF580 ZNF655 ZNF791 ZNRD2

Column: NIHMS2113393-supplement-Data_S7.xlsx-Supplementary_Data_7-Cell_type_specific_DEGs_min_pct_0_25_p_val_adj_0_05
Genes (33): AKR1C1 AKR1C2 AKR1C3 ATF3 CELA3B CFH CLU CREB5 CST3 DDX17 EEF1A1 EIF4A2 FTL FUS GNAS HMGN1 IAPP IFI44 IFI6 KLF6 NCOA7 PPY RAB3IP REG3A RPL28 SH3YL1 SOX9 SPATS2L TSHZ2 TTR TXN UBE2M ZBTB20

Column: NIHMS2113393-supplement-Data_S7.xlsx-Supplementary_Data_7-Unnamed_7
Genes (6): LGALS1 NFKBIA RPS4Y1 SOD2 TNFAIP3 TYMP

Column: NIHMS2113393-supplement-Data_S7.xlsx-Supplementary_Data_7-Unnamed_14
Genes (237): ABCA1 ABCC8 ACTB ACTG1 AHI1 AOPEP APOH AQP3 ARAP1 ARHGEF10L ARPC2 ARRDC3 ASPH ASS1 ATP5MC1 ATP6V1G1 B2M BANF1 BEX3 BRD4 BRI3BP BTG2 BTG3 C2CD4A C2CD4B CALM2 CD44 CDC42 CEBPD CHGB CLDN7 COL27A1 COMMD7 COX7A1 CRYBA2 CST3 CYCS DDX17 DDX3Y DNAJC12 DSP DUS1L DUSP1 DUSP3 EEF1G EGR4 EIF1AY EIF4B EIF5A ELF3 EMC10 ENO1 ENSA ERBB3 F10 FBXW5 FGFR1 FKBP1A FKBP8 FOS FXYD3 FXYD5 GABARAP GAPDH GATAD1 GCG GDI1 GNG10 GRM4 H2AJ H3-3B HEPACAM2 HLA-A HNRNPA1 HNRNPA2B1 HNRNPA3 HOOK2 HPRT1 HSF4 HSP90AA1 HSPB1 IAPP IDS IER3 INHBA IRF1 IRF9 JUN JUNB JUND KCNMA1 KCNMB2 KDM6B KLF6 LDHA LMO1 MAFB MAN1A1 MAP1LC3A MEIS2 MIDN MMAB MOB1B MPC1 MPC2 MRPL54 MT-ATP6 MT-ATP8 MT-CO1 MT-CYB MT-ND1 MT-ND3 MTCH1 MTDH MYL12A NAA10 NDUFA6 NDUFV2 NEU1 NFKBIA NFKBIZ NHP2 NR4A2 NUDC NUDT4 ODC1 PAK3 PAPSS2 PCP4 PDK4 PDLIM2 PDZK1 PEX6 PFN1 PLK2 PLP2 PNISR PNN PNRC1 POLR2J3 PPA1 PPIA PPY PSMB10 PSME2 PTGES2 PTMA PTP4A3 QTRT1 RAB11B RAB26 RAD23A RASSF7 RBM25 RBM39 RBP4 REG1A RGS11 RGS9 RHOB RIC3 RPL12 RPL13 RPL13A RPL18 RPL23A RPL27A RPL30 RPL34 RPL37 RPL38 RPL9 RPLP1 RPLP2 RPS11 RPS14 RPS2 RPS23 RPS26 RPS3 RPS4X RPS4Y1 RPS9 RUFY3 S100A10 SAT1 SCG2 SECISBP2 SFPQ SLC25A39 SLC2A4RG SLC30A8 SLC7A2 SLC7A8 SMIM22 SMIM29 SNRNP70 SNRPN SOCS1 SOD2 SPOCK3 SPRED3 SQSTM1 SRP9 SRSF11 SST STAT3 STX1A SYP TCEAL2 TCF25 TLCD4 TMEM176A TMEM59 TMOD1 TPI1 TSPAN13 TSPYL2 TUBA1A TUBA1B UBA52 UBB UNC119 UNC13A USP9Y VIL1 VMP1 VWA5A WNT4 WSB1 WWC1 XBP1 YBX1 YWHAH YWHAQ ZNF37A ZNF579

Column: NIHMS2113393-supplement-Data_S7.xlsx-Supplementary_Data_7-Unnamed_21
Genes (549): ABCC8 ACLY ACTB ACTG1 ADCY1 AHCYL1 AK3 AKR1A1 ALKBH5 ALOX5 ANKH ANKRD11 ANO10 ANXA11 AOPEP APLP1 APP ARF1 ARID1B ARID5B ARL1 ARL5A ARPC1A ARPC2 ARPP19 ASAH1 ASAP1 ASPH ATP1B1 ATP5MC2 ATP5PO ATP6AP1 ATP6AP2 ATP6V0C ATP6V1A ATRX BCAT2 BEX3 BLVRB BMS1 BNIP3 BPTF BRI3 BSG BTBD3 BTF3 BTG1 C12orf75 C1QL1 C1QTNF4 C2CD4B C2orf69 C5orf24 CACNA1A CALCB CALM1 CAMK2N1 CANX CAPZA2 CAPZB CBX6 CCNI CCNY CD24 CD59 CD63 CD72 CD81 CD99 CDC42 CDH2 CDK2AP1 CDKN1A CDKN1C CDKN2A CELF3 CERS6 CHGA CHMP3 CIRBP CKB CKMT1A CMTM8 CNBP CNIH2 CNOT7 COMTD1 COX11 COX16 COX5B COX7A1 COX7B COX7C COXFA4 CPD CPE CRELD2 CRYBA2 CSDE1 CSNK1E CST3 CTBP1 CTDNEP1 CTSB CTSD CTXN2 CYCS DAD1 DAPL1 DBI DDX17 DDX3Y DEK DEPP1 DHRS2 DICER1 DLK1 DMTN DNPH1 DRC8 DSTN DYNLT2B ECEL1 EDF1 EEF1A1 EEF1A2 EEF2 EGFL7 EIF1AY EIF3E EIF3H EIF3L EIF4A2 EIF4B EIF4G2 EIF5 ELAVL4 ELP5 EMC10 EMC7 ENO2 ENPP2 ERO1B ESD ETFB ETFDH FAM229B FBXO7 FFAR1 FFAR4 FKBP11 FKBP1A FKBP2 FKBP4 FKBP8 FNDC3B FOXA2 FOXP1 FRRS1L FTH1 G6PC2 GADD45GIP1 GAS2 GCG GCGR GLP1R GLRX5 GNAI2 GNAQ GNB1 GNG10 GOLGA4 GP1BB GPR27 GPX3 GPX4 GRM4 GSTM3 GSTP1 H1-10 H3-3B HADH HAGH HEPACAM2 HEXB HIGD1A HINT2 HIPK2 HMGN1 HMGN2 HNRNPA1 HNRNPA2B1 HNRNPC HNRNPDL HNRNPH1 HNRNPK HOOK1 HOOK2 HOPX HPCA HPRT1 HSD17B12 HSF4 HSPA5 HSPB6 HTATIP2 IAPP ID1 IDI1 IDS IER3 IFI27L2 IGFBP2 IGFBP5 IGFBP7 INS INSIG1 INSM1 IPO7 IRF2BP2 IRF2BPL ITFG1 ITGB1 ITM2C JMJD1C JUN JUNB JUND KCNMA1 KDELR1 KHDRBS1 KIF5C KLHL42 KMT2A KMT2E KTN1 LAMP1 LDLRAP1 LENG1 LIMS1 LIN7B LRP11 LRP5 LRRTM3 LTAP1 LUC7L3 LY6E LYSMD2 MAFA MAFB MAN1A2 MANF MAP1B MAP1LC3A MAP3K13 MAPRE1 MARCKS MDK MEAF6 MEIS2 MEST MGAT4A MIF MLF2 MLXIPL MOB1B MORF4L1 MORN2 MRLN MRPL28 MRPL40 MT-ATP6 MT-CO1 MT-CO3 MT-ND1 MT-ND4L MT-ND5 MTCH1 MTDH MYH10 MYL12A MYL12B MYL6 MZT2A N4BP2L2 NAP1L1 NBL1 NCKAP1 NDUFA1 NDUFA13 NDUFA6 NDUFB7 NDUFS5 NENF NEU1 NEUROD1 NFE2L2 NGRN NKX2-2 NPTN NPTX2 NUCKS1 NUDT9 OCIAD2 ORMDL2 OTULINL P4HB PABPC1 PABPN1 PAIP2 PAM PAPSS2 PARVB PAX6 PCBP2 PCDH17 PCGF5 PCP4 PCSK2 PDE8B PDIA3 PDIA6 PDK3 PEBP1 PERP PFN2 PGAM1 PGRMC2 PHC2 PIGT PIN4 PKM PLAGL1 PLCE1 PLCXD3 PLD3 PMF1 PNISR PNRC1 POMC PPDPF PPIA PPM1K PPP1R1A PPP2CB PPT1 PPY PRDX3 PRDX4 PRKAR1A PRNP PSAP PSENEN PSMA1 PSMD2 PSMD8 PTEN PTMA PTOV1 PTP4A2 PTPRN PTPRN2 PURA PYURF RAB11A RAB26 RABGGTB RAC1 RASGRP1 RBM39 RBP1 RBP4 RCN2 RFX6 RGS16 RGS17 RHOBTB3 RIN2 RNF13 RNF130 RNF187 RPA3 RPL10 RPL13 RPL13A RPL14 RPL15 RPL17 RPL27 RPL27A RPL29 RPL3 RPL30 RPL34 RPL35 RPL38 RPL39 RPL4 RPL41 RPL5 RPL6 RPL8 RPLP0 RPLP1 RPS14 RPS2 RPS23 RPS26 RPS27A RPS27L RPS3 RPS4Y1 RPS5 RPS9 RRAGD RRBP1 RSL1D1 RTF1 RTN4 RUFY3 S100A11 SAMD11 SARAF SAT1 SCARB2 SCD SCG2 SCG5 SCGB2A1 SCGN SDHC SEC11C SERF2 SERPINE2 SET SF1 SFPQ SH3GLB1 SHISAL2B SIL1 SLC25A3 SLC25A34 SLC25A5 SLC29A4 SLC39A6 SLC7A2 SLCO1A2 SMIM22 SMIM29 SNCB SNRPD2 SNRPN SNX3 SORL1 SPACA9 SPCS2 SPINT2 SPP1 SPTSSA SQSTM1 SRP9 SRRM1 SRRM2 SRSF5 SSBP4 SST SSU72 ST13 STK32C STXBP1 SUMO2 SURF4 SYNE2 SYNGR4 SYT13 SYT16 TCEAL2 TCF25 TCF4 TENT5A TFF3 TGFBR3L TGOLN2 THBD TIMP1 TKT TLE5 TMA7 TMBIM4 TMBIM6 TMED2 TMED4 TMEM208 TMEM230 TMEM37 TMEM59 TMOD1 TMX4 TNFRSF21 TNRC6B TPD52 TPI1 TPM1 TRAM1 TRAPPC5 TRIM8 TSPAN2 TSPAN7 TSPYL1 TTC3 TTR TUBB4B TUSC3 UBC UBE2D2 UBE2D3 UBE2E3 UBE2I UBE2V2 UQCRH USP9Y VAMP2 VAPA VDAC1 VEGFA VEGFB VMP1 VOPP1 WASF2 WIPI1 WNT4 WSB1 WSB2 YBX1 YWHAB YWHAE YWHAH YWHAQ YY1 ZBTB38 ZBTB7A ZDHHC12 ZFAND5 ZFP36L2 ZKSCAN1 ZNF292 ZNF358 ZNF385D ZNF706
